Paper: PMC7886351 (part 2 of 3)
Source: Rummagene, which extracts columns of genes from supplementary tables. Genes are given as human symbols even where the study used another organism, and not in the table's order.

Column: elife-65905-fig6-data1.xlsx-ChIPseqDEseq2CRYBMIM-PBS4hMYBup-gene
Caption: Differentially occupied chromatin loci measured by MYB and CBP/P300 ChIP-seq in CRYBMIM vs PBS treated MV411 cells (1 hr and 4 hr)
Genes (620): ABCA13, ABCA9, ABCB11, ABHD2, ABR, ABT1, ACKR4, ACO1, ACTN4, ADAM17, ADGRD1, ADK, ADO, AGO2, AHCYL2, AKNAD1, ALPK1, ANKFY1, ANKLE2, ANKRD33B, ANKRD55, ANKS1A, ANXA4, ANXA5, AP2A1, ARHGEF10L, ARHGEF12, ARHGEF7, ARL14EP, ARL6IP5, ARMC9, ARSB, ASAP1, ASCC1, ATG16L2, ATG4B, ATP1A1, ATP2A2, ATP6V1B2, ATP8A2, ATP9B, ATXN1, B4GALT6, BAIAP2, BANK1, BBS2, BBS4, BCL2, BEGAIN, BFSP1, BMAL2, BMP6, BPGM, BPHL, BPNT1, C11orf58, C6orf52, C6orf89, CACNA1B, CACNA1C, CACNB4, CAMK2D, CAPN13, CARD19, CARMIL1, CARS1, CASC3, CBLB, CBS, CCDC146, CCDC47, CCNY, CCR3, CCS, CD22, CD48, CD82, CD86, CDC14A, CDC7, CDH23, CDK5RAP2, CDKL2, CDKL3, CDR2, CDYL, CELF1, CELSR1, CERS6, CFAP221, CFAP45, CFAP97, CHD8, CIMAP1C, CIMIP2C, CLASP1, CLCN3, CLEC17A, CLTC, CMC2, CMSS1, CNTN4, COLEC12, COLGALT2, COPB1, COQ2, COQ3, CORO1C, COX20, CPA6, CPM, CPNE2, CPOX, CREB1, CREB5, CREG1, CREM, CRTAM, CRTC1, CSF2RB, CTH, CTIF, CTSB, CXCR4, CYB5R1, CYP27A1, CYTH1, DAB1, DAOA, DAPK1, DAPK2, DDAH2, DDX46, DENND1A, DENND2D, DERL1, DGCR6, DGKG, DIDO1, DIS3, DLGAP2, DNAAF11, DNAH1, DNAI3, DOCK10, DOCK2, DOCK6, DOCK7, DPH5, DPYS, DPYSL2, DSC1, DUSP22, DYNC1H1, E2F2, EBF1, EFR3A, ELF1, ELK4, ELL, EMB, EML4, EML5, ENDOU, ENOSF1, ENSA, EPS15L1, ERGIC1, ERLIN1, ERN1, ERP44, ESAM, ESCO1, ETNK1, EXD3, EXOSC9, EXT1, EXTL3, FAM107B, FAM110A, FAM110D, FAM168A, FAM174B, FAM193A, FAM216B, FASTKD1, FBXO32, FBXO48, FCER1G, FIP1L1, FKBP15, FLT1, FMN1, FMNL2, FMOD, FNDC3B, FOS, FOSB, FOSL2, FOXN3, FOXO1, FOXO3, FOXP1, FOXS1, FXYD6, FXYD6-FXYD2, G3BP1, GALM, GARNL3, GATAD2B, GBX1, GCOM1, GDPD1, GHRH, GIP, GLIPR1, GLIPR2, GLUD1, GLUL, GMPR, GNAT2, GNPDA1, GOLGA8M, GPATCH2, GPR141, GPR68, GPR84, GPRIN3, GRAMD4, GRPR, GSK3B, GSTO1, GTF2H3, GZMB, H2BC13, HAPSTR1, HCAR1, HDAC9, HECW2, HELZ, HIGD2B, HMGXB3, HNRNPA1, HNRNPL, HSP90AA1, HTRA3, IER5, IFI35, IFNGR1, IFNGR2, IFT54, IFTAP, IHO1, IKBKE, IL10, IL20RA, IL31RA, IL5RA, IMPACT, INPP5A, IPPK, IQSEC1, IRAK2, IRAK3, IRF8, ITGA1, ITGAM, ITGAX, ITGB3, ITPKB, ITPR2, JAK1, JARID2, JAZF1, JUN, JUND, JUP, KALRN, KANSL1, KAT2B, KCNJ15, KCNK9, KCNN2, KCNN4, KDM4B, KIF5C, KIFAP3, KLF6, KLHL29, KREMEN1, LBR, LGALS12, LGALS2, LGALS3BP, LHFPL3, LIPC, LMF1, LMX1A, LONRF3, LOXL1, LPIN2, LPP, LRP12, LRRC36, LRRC40, LRRC43, LRRFIP1, LRRFIP2, LSMEM1, LTBP3, LY96, LYSMD1, MACC1, MACF1, MAP3K10, MAP3K14, MAP3K2, MAP4, MAPKAP1, MBD4, MCM5, MCTP1, MCTP2, MED1, MED12L, MED15, MED26, MEF2A, MEFV, MEGF11, MEIS1, MET, METTL2A, MGLL, MICAL3, MLXIPL, MMP14, MOB1B, MPZL1, MRPL53, MRPS31, MRTFA, MTIF2, MTSS1, MUC20, MX2, MXD3, MYC, MYCBP2, MYH9, MYO7B, MYOF, NAA40, NACAD, NAT1, NAT10, NCOR2, NECTIN1, NEDD9, NEK6, NF2, NFATC3, NHLH2, NIPBL, NOS1AP, NOTCH2, NRDE2, NRP2, NSD3, NSL1, NSMCE2, NUDT5, NUMA1, NUS1, OCIAD1, ODF1, OPCML, OSBPL11, OSBPL3, OTUD1, OTUD7B, P2RY12, PADI2, PAG1, PAK1IP1, PANK2, PAPOLG, PAX5, PAX8, PBLD, PDCD1, PDE4C, PDLIM5, PFKP, PGS1, PI4KB, PIBF1, PIK3CG, PIK3R6, PIPOX, PISD, PITPNC1, PKN2, PLA2G4C, PLD5, PLEKHM3, POLK, POMT2, POP1, POP4, POU2F3, PPFIA1, PPFIBP1, PPM1L, PPM1N, PPP1R12B, PPP1R3A, PPP2R2A, PPTC7, PRCD, PRF1, PRKAG2, PRKCH, PRKN, PRR5L, PRSS36, PSMA1, PSMD1, PTPN12, PTPN22, PTPN6, PTPRN2, PUS7, R3HDM4, RAB10, RAB30, RAB7A, RABGAP1L, RABGGTB, RAC1, RAD51B, RAG2, RAI1, RAPGEF6, RASA3, RASGEF1B, RBM14, RBM14-RBM4, RCAN1, RFX2, RFX8, RGL1, RHPN1, RIDA, RNF121, RNF13, RNF130, RNF175, RNF19B, RNF212, RNF216, RNGTT, RNLS, RPH3AL, RPN2, RPS6KA2, RPTOR, RREB1, RSU1, RUBCN, RUNX3, RYBP, S100B, SAR1B, SASH1, SBF1, SCG3, SCIMP, SCNM1, SCYL3, SERINC2, SERPINB13, SETBP1, SETD2, SFRP2, SGIP1, SGK1, SH3GL2, SH3KBP1, SHB, SHISAL2A, SIAH1, SIL1, SIRAL2, SLAMF1, SLC15A4, SLC16A2, SLC25A21, SLC30A3, SLC39A8, SLC4A10, SLC7A7, SLC8A1, SLC9A1, SLCO4C1, SMAD7, SMARCC1, SMC3, SMCHD1, SMU1, SNAI3, SND1, SNTB1, SNX9, SORT1, SP1, SPATA13, SPG7, SPIDR, SPPL3, SPTLC1, SRA1, SRSF11, ST3GAL2, ST6GALNAC4, STK3, STXBP4, STYXL1, SUB1, SUPT3H, SYNJ2, SYNPO2, SYT17, TACC1, TADA2A, TAF13, TAGAP, TBC1D4, TBC1D7, TBCD, TBL2, TCF12, TCF3, TCP11L1, TERF2, TEX14, TGFBI, TGIF1, THADA, TIAM2, TIPE3, TIPIN, TLR4, TM4SF20, TM4SF4, TM4SF5, TMEM127, TMEM156, TMEM242, TMSB10, TMX1, TMX3, TNC, TNFAIP2, TNFSF14, TNFSF9, TOX, TP53BP2, TRAPPC6B, TRERF1, TRIM22, TRIM5, TRIOBP, TRMT61B, TRPS1, TSNAX, TSPAN18, TTYH2, UBAP1, UBASH3B, UBC, UBE2D2, UBE2J1, UBLCP1, UCK2, ULK4, UNC80, URI1, URM1, VAMP1, VAMP2, VASP, VILL, VIM, VLDLR, VPS13B, VPS26A, VRK2, VWA8, WBP4, WNK1, XPO6, XRCC4, XRRA1, ZBTB35, ZC3HAV1, ZFHX3, ZMIZ1, ZNF114, ZNF222, ZNF223, ZNF318, ZNF334, ZNF366, ZNF507, ZNF532, ZNF652, ZNF704, ZNF710, ZNF782

Column: elife-65905-fig6-data1.xlsx-ChIPseqDEseq2CRYBMIM-PBS4hMYBdn-gene
Caption: Differentially occupied chromatin loci measured by MYB and CBP/P300 ChIP-seq in CRYBMIM vs PBS treated MV411 cells (1 hr and 4 hr)
Genes (2116): A4GALT, AAAS, ABCA6, ABCB10, ABCD1, ABCF1, ABHD12, ABHD14A, ABHD14A-ACY1, ABHD14B, ABHD15, ABHD2, ABR, ACAA1, ACAD10, ACAP3, ACBD4, ACER3, ACHE, ACO2, ACOT7, ACTG1, ACTMAP, ACTN1, ACTR3B, ACTR5, ACVR2B, ADA, ADAM23, ADAMTSL5, ADAP1, ADARB1, ADCY2, ADCY9, ADD2, ADD3, ADGRA3, ADGRB1, ADGRE3, ADISSP, ADNP, AEBP1, AFF3, AFG3L2, AGPAT3, AGPAT5, AGR3, AGRN, AJAP1, AJUBA, AK2, AKAP10, AKAP11, AKAP7, AKAP8L, AKIRIN2, AKR1C3, AKT1S1, ALAS1, ALDH1L2, ALDH6A1, ALDOA, ALDOB, ALG12, ALKBH7, ALOX5, ALYREF, AMZ1, ANAPC11, ANAPC15, ANAPC2, ANGPTL6, ANKFN1, ANKHD1, ANKHD1-EIF4EBP3, ANKMY1, ANKRA2, ANKRD11, ANKRD13B, ANKRD13D, ANKRD16, ANKRD27, ANKRD44, ANKRD55, ANKRD63, ANKRD9, ANKS1A, ANO8, ANXA2, ANXA4, AP2S1, AP3B1, AP3D1, AP4M1, AP5B1, APAF1, APC2, APEH, APTX, ARF1, ARF3, ARFGAP2, ARFGAP3, ARFGEF2, ARG1, ARHGAP26, ARHGAP27, ARHGAP33, ARHGAP45, ARHGDIA, ARHGEF1, ARHGEF17, ARHGEF2, ARHGEF39, ARID2, ARID3A, ARID4A, ARID5A, ARL14EP, ARL8B, ARMC2, ARMC6, ARMC9, ARPC4, ARPC4-TTLL3, ARRB2, ASAP1, ASF1B, ASH1L, ASIC2, ASPSCR1, ATF2, ATF5, ATF7IP, ATG4A, ATL3, ATN1, ATOX1, ATP1A3, ATP2B4, ATP6V1C2, ATP8B3, ATP8B4, ATP9B, ATXN10, ATXN2, ATXN7, ATXN7L3, AURKA, AURKAIP1, AXIN1, AZIN1, AZU1, B3GALT6, B3GLCT, B4GALNT4, B9D1, BABAM2, BACH2, BAD, BAHD1, BAP1, BARD1, BAX, BBIP1, BBLN, BCAP31, BCAS1, BCAS3, BCKDHA, BCL11A, BCL11B, BCL2L13, BCL2L2-PABPN1, BCL3, BCL7B, BCL9, BCL9L, BCOR, BICD1, BICDL1, BICRA, BICRAL, BID, BIK, BIRC5, BIRC6, BLTP2, BMAL1, BMP2K, BOD1, BOP1, BORA, BORCS7, BPI, BRD3OS, BRD4, BRD8, BRF1, BRMS1L, BRPF1, BSPRY, BTBD2, BTBD6, BTF3L4, BUB1, C10orf143, C11orf52, C11orf68, C11orf96, C12orf76, C17orf67, C19orf12, C19orf38, C19orf44, C19orf67, C19orf73, C1GALT1, C1GALT1C1, C1QTNF4, C1orf122, C1orf159, C1orf35, C1orf50, C22orf39, C2CD2, C3AR1, C6orf118, C8orf44-SGK3, C8orf58, C9orf152, C9orf43, C9orf72, CABLES1, CABLES2, CACNA1A, CACNA1D, CACNA2D3, CACNB1, CACNG2, CACUL1, CADM1, CADM2, CALM2, CALM3, CALN1, CALR, CALR3, CAMLG, CAMSAP1, CAMTA1, CAND1, CAPRIN1, CAPZB, CARD10, CARD19, CARM1, CASP2, CASP9, CASTOR1, CAT, CATSPERG, CBFA2T3, CBX2, CBX4, CBX8, CCDC15, CCDC152, CCDC174, CCDC51, CCDC61, CCDC78, CCDC88A, CCDC88B, CCDC9, CCL25, CCNA1, CCNA2, CCND1, CCNE1, CCNF, CCNG2, CCNK, CCNYL1, CCP110, CCSAP, CCT3, CD276, CD70, CD82, CD86, CDAN1, CDC25A, CDC34, CDC42BPB, CDH13, CDH15, CDH23, CDHR3, CDIN1, CDK10, CDK19, CDK2AP2, CDK5R2, CDK5RAP2, CDK5RAP3, CDK6, CDKN1C, CDKN2D, CDT1, CDYL, CEBPA, CEBPB, CELF5, CENPA, CENPU, CENPV, CEP20, CEP43, CEP85, CERK, CERS6, CFAP119, CFAP157, CFAP184, CFAP410, CFAP44, CFAP46, CFAP69, CFD, CGGBP1, CHAF1A, CHCHD10, CHCHD7, CHD7, CHP1, CHRM3, CHRM4, CHRM5, CHST11, CHST13, CHSY1, CIC, CIITA, CIRBP, CIROZ, CISH, CKAP2L, CLASRP, CLCN6, CLCN7, CLDN23, CLEC11A, CLEC12A, CLEC2L, CLIC6, CLMB, CLNS1A, CLPTM1, CLSTN2, CLVS1, CMIP, CMKLR1, CNDP2, CNN2, CNNM2, CNNM3, CNOT3, CNR1, CNTN4, CNTROB, COL11A2, COL15A1, COL22A1, COL23A1, COL24A1, COMMD1, COMMD10, COMMD4, COMMD5, COMMD8, COPZ1, COQ10B, COQ2, COQ8B, CORO2B, CORO7, CORO7-PAM16, COX7A2, COX7B2, CPNE4, CPSF1, CPT1A, CPTP, CPZ, CRAMP1, CRAT, CREG1, CRELD2, CRIP1, CRIP2, CRTC3, CRYZL1, CSK, CSMD1, CSNK1G1, CSNK1G2, CST3, CSTF1, CSTF3, CTBP1, CTDP1, CTDSP2, CTF1, CTNS, CTSA, CTSD, CTU1, CTXN1, CUEDC1, CUL1, CUL3, CUL4A, CUTA, CUX1, CWC25, CXCL1, CXCL8, CXCR4, CXXC5, CYB5D2, CYB5R3, CYCS, CYLD, CYP19A1, CYP26B1, CYP46A1, CYP4F3, CYSRT1, CYTH2, DAAM1, DACH1, DACT3, DAGLB, DALRD3, DAND5, DAOA, DAP, DARS1, DAZAP1, DAZAP2, DBP, DCAF11, DCAF13, DCAF15, DCAF4L1, DCAF7, DCAKD, DCANP1, DCLRE1C, DCPS, DCSTAMP, DCT, DCUN1D4, DDAH1, DDIT3, DDIT4L, DDX31, DDX39A, DDX54, DENND10, DENND1A, DENND3, DENND4B, DERL2, DERL3, DESI1, DGCR8, DGKE, DGKI, DGKZ, DGLUCY, DHRS7B, DIABLO, DIDO1, DIXDC1, DKKL1, DLEC1, DLG4, DLGAP4, DMPK, DMRT1, DMWD, DMXL2, DNAJB1, DNAJB5, DNAJB6, DNAJC27, DNAJC5, DNAJC5B, DNM1, DNM2, DNMT1, DOCK1, DOCK10, DOCK2, DOT1L, DPH2, DPP4, DPY19L3, DRAP1, DRD3, DSCAM, DTNA, DUS3L, DUSP10, DUSP6, DVL1, DYNC2I1, DYNC2I2, DYRK1A, DYRK1B, EBF3, ECSIT, ECT2, ECT2L, EDF1, EDN3, EEA1, EEF1AKMT2, EEF1D, EEF2K, EEF2KMT, EEIG1, EEPD1, EFNA5, EHMT1, EIF1, EIF2AK1, EIF3B, EIF3J, EIF4A1, EIF5A, ELANE, ELF1, ELF4, ELOVL5, EMB, EMC6, EMD, EME1, EMILIN1, EMP1, EMP3, ENHO, ENOPH1, EOLA1, EOLA2, EPB41, EPHB1, EPOR, EPS15L1, EPS8L1, EPYC, ERCC4, ERF, ERG, ERH, ERI2, ERICH1, ERLIN2, ESF1, ESYT1, ESYT2, ETV6, EVI5, EVI5L, EXD1, EXD3, EXOC3, EXOSC5, EYA2, EZH2, F12, F13A1, F2R, FAHD1, FAM107B, FAM117A, FAM120B, FAM174C, FAM193A, FAM216A, FAM222A, FAM228B, FAM241A, FAM78A, FAM81A, FAM86B1, FARS2, FARSB, FASN, FASTK, FBF1, FBH1, FBL, FBN1, FBP1, FBRS, FBRSL1, FBXL12, FBXL19, FBXL20, FBXL6, FBXL8, FBXO11, FBXO24, FBXO25, FBXO31, FBXO34, FBXO42, FBXO45, FBXW2, FBXW5, FCHSD2, FDFT1, FEM1A, FEM1B, FES, FEZ1, FGF18, FGF22, FGF6, FGFR1, FGFRL1, FGGY, FHIT, FHOD1, FIZ1, FKBP2, FKBP5, FKBP8, FLNA, FLNB, FLYWCH1, FMC1-LUC7L2, FMN1, FMNL1, FMOD, FNBP1, FNDC3B, FOCAD, FOSL1, FOXD2, FOXD4L1, FOXJ3, FOXK1, FOXN3, FOXO1, FOXO3, FOXP1, FRG1, FRY, FSTL3, FTCDNL1, FTO, FURIN, FUS, FXR1, G3BP1, GABARAP, GABRB1, GABRB3, GALM, GALR3, GAN, GANC, GAS7, GATA2, GATA4, GATD1, GBA1, GCH1, GDF15, GDI2, GDPD5, GEMIN7, GET3, GET4, GFI1, GFOD1, GFOD2, GFPT1, GGA2, GID8, GIGYF1, GINM1, GIPR, GIT1, GJB6, GLCCI1, GLI4, GLRX5, GLT8D1, GLUL, GLYR1, GMEB2, GMFG, GNA12, GNA15, GNAQ, GNAS, GNB1, GNG7, GNL3L, GNPTAB, GOLGA2, GOLGA7B, GPC1, GPCPD1, GPI, GPN3, GPR12, GPR137, GPR153, GPR160, GPR68, GPR88, GPS1, GPT2, GPX1, GPX4, GRAMD1A, GRB10, GRID1, GRID2IP, GRIN2D, GRIP1, GRK2, GRK6, GRM8, GSC2, GSDMA, GSN, GSPT1, GSTZ1, GTF2IRD1, GTF3C4, GTPBP3, GUCD1, GYS1, H1-0, H2AZ2, H6PD, HACD1, HACL2, HAGH, HAPSTR1, HAUS7, HCFC1, HCK, HCN2, HDAC11, HDAC4, HDAC6, HDGFL2, HDLBP, HECTD4, HENMT1, HERC1, HES1, HES4, HES6, HIF1A, HIF1AN, HIGD2A, HIPK1, HIVEP3, HLCS, HMG20B, HMGB1, HMGCS1, HMGN1, HMGN2, HMGN3, HMGXB4, HMOX1, HMX2, HNF4G, HNRNPA0, HNRNPA1, HNRNPA3, HNRNPDL, HNRNPF, HNRNPH3, HNRNPL, HPSE2, HRAS, HSD11B1L, HSD17B12, HSH2D, HSPA2, HSPB6, HSPBP1, HSPG2, HTATSF1, HTT, HUNK, HYAL1, HYAL2, HYAL3, HYOU1, ICAM3, ID1, IDH2, IDH3G, IER5L, IFRD1, IFT122, IFT25, IFT74, IFT80, IGF1R, IGFBP7, IKBIP, IKZF1, IL17RA, IL21R, IL23A, IL2RG, IL31RA, IL4I1, IL6R, ILF3, ILKAP, IMPDH1, INAFM1, INCA1, ING5, INO80, INO80D, INPP5A, INPP5E, INSYN2B, INTS11, INTS9, IP6K3, IQSEC1, IREB2, IRF2BP1, IRF3, IRF4, IRF5, IRGC, IRGQ, IRS2, IRX5, ISG20L2, ISLR2, ISOC2, ITGA2, ITGA6, ITPKC, ITPR1, ITPRID1, ITSN1, IZUMO4, JADE2, JARID2, JMJD8, JSRP1, KANK2, KASH5, KAT5, KAT6B, KAT7, KAZN, KCMF1, KCNA3, KCNAB2, KCNC3, KCNJ12, KCNK10, KCNK13, KCNK5, KCNMA1, KCNQ3, KCTD12, KCTD15, KCTD5, KCTD7, KDM4B, KGD4, KHDRBS2, KHK, KHSRP, KIAA0232, KIAA0319L, KIAA0586, KIAA0930, KIAA1143, KIF15, KIF1C, KIF20A, KIF22, KIF26B, KIF5B, KIFC1, KIFC2, KIRREL3, KIZ, KLC2, KLF10, KLF11, KLF13, KLF15, KLF16, KLF2, KLF3, KLHDC3, KLHL15, KLHL21, KLHL24, KLHL26, KLHL29, KLHL6, KMT2A, KMT2B, KMT2C, KMT5C, KPNA1, KPNA3, KPTN, KRI1, KTN1, KXD1, KYNU, LAIR1, LARP1, LAS1L, LAT, LAT2, LCORL, LCP2, LDLRAD4, LEMD2, LGALS13, LGR4, LHFPL3, LHPP, LIAT1, LIG1, LIG3, LILRA2, LILRA4, LIME1, LIN52, LIX1, LMBR1, LMBR1L, LMF1, LMTK3, LPAR1, LPAR2, LPXN, LRFN3, LRRC14, LRRC24, LRRC26, LRRC37A3, LRRC3B, LRRC42, LRRC45, LRRC56, LRRC8C, LRRK1, LRTM1, LRTOMT, LSM14A, LSM7, LSR, LSS, LTAP1, LTBP4, LUC7L2, MACO1, MAD1L1, MADCAM1, MAEA, MAF1, MAFB, MAFG, MAFK, MAML1, MAML2, MAP1LC3B, MAP2K2, MAP2K3, MAP2K7, MAP3K11, MAP3K13, MAP3K3, MAP4, MAP4K2, MAPK9, MAPKAPK2, MAPKAPK3, MAPRE1, MARCO, MAT2A, MATN1, MAX, MAZ, MBD1, MBD3, MBD3L1, MBD4, MBD6, MBIP, MBOAT7, MBTPS1, MCM3, MCM7, MCMDC2, MCRIP1, MDC1, MDFIC, MDGA1, ME2, MEA1, MEAK7, MED19, MED26, MED29, MEF2D, MEGF6, MEGF9, MEIOB, MEN1, MEPCE, METRNL, METTL25B, METTL9, MEX3C, MFSD11, MFSD12, MGA, MGAT2, MIB2, MICALL2, MICOS10-NBL1, MICOS13, MID1IP1, MIDN, MIER2, MIF, MILR1, MIS12, MLEC, MLLT1, MLPH, MMP7, MNDA, MNT, MOB3A, MOGS, MORC2, MORN1, MPEG1, MPHOSPH9, MPND, MPO, MPV17L2, MRC2, MROH6, MRPL11, MRPL18, MRPL23, MRPL34, MRPL4, MRPL45, MRTFA, MS4A3, MSI2, MSRA, MSRB2, MTBP, MTCL2, MTHFR, MTMR3, MTMR7, MTO1, MTRFR, MTURN, MUC19, MXD3, MXD4, MYADM, MYBPH, MYH10, MYH9, MYO1C, MYO7B, MYRFL, MZF1, MZT1, N4BP2, NACC1, NADK, NADK2, NAMPT, NAP1L4, NAPRT, NARS2, NASP, NBEAL2, NBL1, NBPF1, NCALD, NCAM2, NCAPH, NCBP3, NCDN, NCOA1, NCOA2, NCOR2, NCS1, NDFIP1, NDFIP2, NDOR1, NDRG1, NDST3, NDUFA11, NDUFAF3, NDUFB9, NECTIN2, NEGR1, NEK2, NEK7, NELFB, NEMP1, NEURL2, NFE2L1, NFIC, NFKBIL1, NHERF1, NHP2, NIFK, NKD1, NKD2, NKIRAS1, NLGN2, NLRP3, NME4, NMT1, NMUR1, NOL10, NOL4L, NOP16, NOP53, NOTCH1, NPHP4, NPHS1, NPTN, NR2C2, NR2F6, NRARP, NRG2, NRG3, NRL, NRTN, NSD2, NSMF, NT5C2, NT5DC4, NTNG2, NUBP2, NUCB1, NUCB2, NUCLEOLIN, NUDT18, NUDT7, NUMA1, NUMB, NUP210, NUP62, NWD1, NXN, OAZ1, ODAD3, ODF2, OGFR, OLIG1, OPA3, OR11G2, OR14A16, OR1G1, OR2T12, OR5A2, OR7G3, OSBPL5, OTP, OTUD1, OTULINL, P3H1, P4HB, P4HTM, PABPN1, PACS2, PACSIN3, PAF1, PAK4, PAK5, PALM, PALM2AKAP2, PAN3, PAPPA2, PAQR4, PARD3B, PARVG, PATZ1, PAX8, PAXIP1, PAXX, PBLD, PBX4, PC, PCBP2, PCDH9, PCID2, PCNT, PCP2, PCSK4, PCYOX1L, PCYT2, PDE3B, PDE4B, PDE4DIP, PDE6A, PDGFA, PDHX, PDIA6, PDP1, PDXK, PDXP, PEF1, PELI3, PER1, PER3, PFN1, PGAP2, PGD, PGK1, PGLS, PGPEP1, PHF1, PHF10, PHF13, PHF19, PHF2, PHF20, PHF5A, PHF7, PHKG2, PHRF1, PHTF2, PHYH, PI4K2A, PICK1, PIDD1, PIEZO1, PIEZO2, PIGC, PIGR, PIGU, PIGV, PIH1D1, PIK3AP1, PIK3R3, PIKFYVE, PIM1, PIM2, PIN1, PINK1, PIP4K2A, PIP4P1, PITPNC1, PITPNM2, PKMYT1, PKN1, PKNOX1, PLAA, PLAC8, PLAG1, PLCD3, PLCG2, PLD6, PLEC, PLEKHJ1, PLEKHO1, PLIN3, PLIN4, PLK3, PLPPR3, PLXNC1, PNKP, PNLDC1, PNMA8B, PNPLA6, PNPT1, POC1A, PODNL1, PODXL2, POGZ, POLD2, POLD4, POLDIP2, POLE3, POLH, POLR1G, POLR2E, POLR2I, POLR3K, POMT1, POMT2, POU2F1, POU2F2, PPARD, PPARG, PPCDC, PPDPF, PPFIA1, PPFIA3, PPIAL4D, PPIAL4G, PPIF, PPM1A, PPM1B, PPM1G, PPP1CA, PPP1R12B, PPP1R13L, PPP1R27, PPP1R35, PPP1R37, PPP2R1A, PPP2R5C, PPP4R4, PPP6R1, PRAG1, PRC1, PRCC, PRDM10, PRDM11, PRDM13, PRDM15, PRDM4, PREP, PREX1, PRKACA, PRKAR1B, PRKCE, PRKCSH, PRKCZ, PROK2, PROSER3, PRPF31, PRPF6, PRR12, PRR23E, PRRC2A, PRRC2B, PRRX2, PRSS27, PRSS35, PRSS36, PRSS38, PRSS57, PRTN3, PRXL2B, PSCA, PSD3, PSENEN, PSMA1, PSMA7, PSMB7, PSMC3, PSMD10, PSMD8, PSME1, PTBP1, PTGER2, PTMA, PTP4A2, PTPA, PTPN4, PTPRB, PTPRG, PTPRN2, PTPRS, PTRH1, PUDP, PUF60, PUM3, PURB, PURG, PUS1, PUSL1, PWWP2A, PWWP2B, PXDNL, PXMP2, PYCR3, PYGO2, QPCTL, QSOX1, QTGAL, RAB11B, RAB1B, RAB22A, RAB27A, RAB31, RAB35, RAB3A, RAB40B, RAB40C, RAB5B, RAB7A, RAB8A, RABEP2, RAD17, RAD54L, RAD9A, RAI1, RALB, RALGAPA2, RALY, RANBP1, RANGAP1, RAP2A, RAPGEF1, RASAL2, RASD2, RASGRP2, RASSF2, RAVER1, RB1CC1, RBFA, RBKS, RBM14, RBM14-RBM4, RBM15, RBM47, RBMS1, RCC2, RCE1, RCOR1, RCOR2, RDH13, RECQL4, REEP6, RELB, REPIN1, RER1, RFLNA, RFNG, RFWD3, RFX1, RFX2, RFX5, RFX8, RGS7, RGS9BP, RGSL1, RHCE, RHEB, RIC8B, RING1, RITA1, RMI2, RNF10, RNF126, RNF130, RNF135, RNF138, RNF19B, RNF213, RNF34, RNF4, RNF40, RNF44, RNLS, RNPS1, ROBO1, RPH3AL, RPL10, RPL13A, RPL15, RPL18, RPL18A, RPL28, RPL36, RPL36AL, RPLP0, RPLP2, RPS18, RPS5, RPS6KA2, RRAS, RRBP1, RREB1, RRM2, RRP36, RTL3, RUMY1, RUMY4, RUNX1, RUNX2, RUVBL1, RUVBL2, RXRA, RYBP, SACK1F, SACK1H, SACS, SAFB, SAFB2, SAMD1, SAMD10, SAMD12, SAMD13, SAMSN1, SAP130, SAPCD2, SARAF, SARS2, SBF1, SBNO2, SC5D, SCAF1, SCARB1, SCARF1, SCML2, SCOC, SCRT1, SDC2, SDF2L1, SDF4, SDK2, SEL1L, SEL1L2, SELENOP, SEMA6B, SENP3, SEPHS2, SERTAD2, SERTAD3, SET, SETD3, SETD5, SF1, SF3A2, SF3B6, SFMBT1, SFPQ, SGK2, SGO2, SGSM1, SGTA, SH2B1, SH2B3, SH2D6, SH3KBP1, SHANK1, SHANK2, SHARPIN, SHB, SHCBP1, SHMT1, SHOC2, SHPK, SHQ1, SIAH1, SIAH3, SIGIRR, SIGLEC10, SIGLEC12, SIGLEC5, SIK1, SIN3A, SIN3B, SIPA1L3, SIVA1, SIX5, SKI, SLBP, SLC10A2, SLC12A7, SLC12A9, SLC15A1, SLC15A4, SLC16A3, SLC19A1, SLC1A4, SLC22A16, SLC24A3, SLC24A4, SLC25A1, SLC25A10, SLC25A23, SLC25A28, SLC25A32, SLC25A33, SLC25A35, SLC27A1, SLC27A5, SLC2A4RG, SLC31A2, SLC32A1, SLC33A2, SLC35C1, SLC35F1, SLC35F6, SLC37A1, SLC38A12, SLC39A4, SLC39A9, SLC43A1, SLC45A4, SLC4A7, SLC5A10, SLC66A1, SLC66A2, SLC6A2, SLC75A1, SLC7A6, SLCO3A1, SLITRK1, SLX4IP, SMAD2, SMARCA5, SMARCB1, SMARCD1, SMC4, SMCO2, SMG6, SMOX, SMURF1, SMYD1, SMYD2, SNRNP200, SNRNP25, SNRPA, SNRPC, SNRPD2, SNRPD3, SNTB1, SNTN, SNUPN, SNX1, SNX16, SNX32, SOCS1, SOCS5, SOCS6, SORCS1, SORCS2, SOS1, SOX12, SP1, SP2, SP3, SP4, SP9, SPAG4, SPAG5, SPC24, SPCS1, SPHK1, SPHK2, SPI1, SPINDOC, SPINK4, SPN, SPNS1, SPPL2B, SPPL3, SPR, SPSB3, SPTBN4, SPTLC2, SRCAP, SREBF1, SRGAP2B, SRGN, SRPK2, SRRM4, SRRM5, SRRT, SRSF2, SRSF3, SRSF6, SS18L1, SSC5D, SSH1, SSH3, SSNA1, SSR4, ST3GAL3, ST3GAL4, STAB1, STAC, STARD5, STARD9, STIM1, STIP1, STK11, STK24, STK26, STK35, STMN1, STMN2, STMN3, STRBP, STUB1, STX1B, STX5, STXBP1, STXBP2, SUGP2, SULF1, SUMF1, SUMO3, SUN2, SUPT20H, SUPT3H, SUSD1, SUSD3, SUSD6, SUV39H1, SV2C, SWI5, SWSAP1, SWT1, SYN3, SYNDIG1, SYNGR2, SYNGR4, SYNJ1, SYNPR, SYPL1, SYT14, SYT2, SYT5, SYT9, TADA2B, TADA3, TAF4, TAF6L, TAF9, TAL2, TANC2, TAOK2, TAOK3, TAPT1, TARDBP, TASL, TASP1, TAX1BP3, TBC1D1, TBC1D10B, TBC1D17, TBC1D5, TBCB, TBCEL, TBL1XR1, TBX1, TCF12, TCF23, TCF25, TCF3, TCFL5, TCP1, TDRD3, TEC, TECR, TEDC1, TEF, TENM3, TENT4B, TESMIN, TEX2, TEX22, TEX264, TEX30, TFEB, TFPT, THAP8, THOC7, THSD7A, TIGD5, TIMM29, TIMM9, TLE2, TLE5, TMA7, TMBIM4, TMC4, TMC8, TMED1, TMEM116, TMEM141, TMEM143, TMEM154, TMEM160, TMEM179B, TMEM185B, TMEM187, TMEM203, TMEM207, TMEM208, TMEM218, TMEM223, TMEM233, TMEM238, TMEM255A, TMEM256, TMEM270, TMEM52, TMEM60, TMEM87B, TMSB4X, TMTC4, TMUB1, TMUB2, TMX2, TNFSF12-TNFSF13, TNFSF13, TNK2, TNNT1, TNPO3, TNR, TNRC6B, TOB1, TOMM40, TOP1MT, TOP6BL, TOR1A, TP53I13, TP53I3, TPD52, TPGS1, TPGS2, TPM4, TPRN, TPT1, TRADD, TRAF2, TRAF4, TRAF7, TRAPPC1, TRAPPC6A, TRAPPC9, TREM2, TRERF1, TREX2, TRIM11, TRIM24, TRIM28, TRIM39, TRIP6, TRMT1L, TRMT2A, TRPM2, TRRAP, TSACC, TSC22D3, TSC22D4, TSEN34, TSHR, TSHZ3, TSKS, TSNARE1, TSPAN17, TSSC4, TTC16, TTC7A, TTLL12, TTLL4, TTLL9, TTN, TTYH3, TUBB, TUBB2A, TUBGCP3, TUSC2, TXNDC12, TXNL1, TXNL4A, TYK2, U2AF1, U2AF1L4, U2AF2, UAP1L1, UBAC2, UBALD1, UBALD2, UBAP2, UBAP2L, UBB, UBE2D2, UBE2I, UBE2J2, UBE2S, UBE2T, UBE2V2, UBE2Z, UBIAD1, UBN1, UBP1, UBTF, UBXN6, UCP2, UFSP1, UGT3A2, UHRF1, UHRF2, UIMC1, UMAD1, UNC5C, UNC5D, UNKL, UPF1, UPK2, UQCC5, UQCR11, UQCRFS1, URI1, USB1, USE1, USF2, USP2, USP31, USP36, USP48, USP5, USP6NL, UTP15, UTP4, UVSSA, UXT, VAT1, VAV1, VAV2, VCP, VCPIP1, VDAC1, VGF, VKORC1L1, VLDLR, VMA12, VMAC, VMP1, VPS13B, VPS26C, VPS52, VPS53, VRK3, VSIR, WAPL, WDFY1, WDR24, WDR45B, WDR53, WDR6, WDR62, WDR81, WDR90, WEE1, WHAMM, WIZ, WWP2, XAF1, XCR1, XKR5, XKR6, XPO5, XPO6, XRCC3, XRCC6, XXYLT1, XYLT1, YIF1B, YIPF2, YJU2, YJU2B, YPEL1, YPEL3, YPEL5, YRDC, YTHDC1, YWHAH, YY1, ZBED4, ZBTB16, ZBTB18, ZBTB20, ZBTB22, ZBTB3, ZBTB32, ZBTB44, ZBTB48, ZBTB5, ZBTB7A, ZBTB7B, ZC3H15, ZC3H3, ZC3H6, ZC3H7A, ZCCHC2, ZDHHC14, ZDHHC22, ZDHHC5, ZFAND4, ZFAND6, ZFP28, ZFP36L2, ZFP91, ZFPM1, ZFTRAF1, ZFYVE21, ZFYVE28, ZGPAT, ZGRF1, ZHX3, ZIC2, ZKSCAN5, ZMIZ1, ZMIZ2, ZMYND19, ZMYND8, ZNF107, ZNF132, ZNF143, ZNF146, ZNF180, ZNF184, ZNF20, ZNF200, ZNF221, ZNF236, ZNF263, ZNF264, ZNF274, ZNF287, ZNF333, ZNF362, ZNF367, ZNF385D, ZNF395, ZNF397, ZNF429, ZNF431, ZNF438, ZNF440, ZNF446, ZNF473, ZNF503, ZNF506, ZNF512B, ZNF518A, ZNF524, ZNF528, ZNF544, ZNF547, ZNF551, ZNF555, ZNF557, ZNF558, ZNF561, ZNF565, ZNF574, ZNF576, ZNF584, ZNF592, ZNF594, ZNF595, ZNF598, ZNF628, ZNF653, ZNF669, ZNF687, ZNF7, ZNF700, ZNF703, ZNF710, ZNF717, ZNF718, ZNF747, ZNF76, ZNF768, ZNF77, ZNF773, ZNF775, ZNF778, ZNF816-ZNF321P, ZNF839, ZNF85, ZNRF1, ZNRF2, ZSCAN31, ZSWIM9, ZXDC, ZYG11B, ZYX, ZZEF1

Column: elife-65905-fig7-data1.xlsx-IP-MS_MYBvsIgG-Gene_names; elife-65905-supp3.xlsx-Supplementary_file_3a-MYB_IP-MS_protein_lists
Caption: cell nuclei. Summary of identified proteins is shown. The complete tables are listed in **Figure 7—source data 1**  Lists of proteins identified by IP-MS of IgG control and MYB or CBP/P300 complex purifications from MV411 cell nuclei
Genes (790): ACIN1, ACSL1, ACTB, ACTN1, ACTN4, ACTR2, ACTR3, AHNAK, AHSA1, AIFM1, AIP, ALDOA, ALYREF, ANXA1, AP2A1, APOBEC3B, APOBEC3C, APOD, AQR, ARCN1, ARF4, ARG1, ARGLU1, ARHGAP1, ARHGAP17, ARHGAP4, ARHGAP45, ARHGEF1, ARHGEF2, ARHGEF6, ARHGEF7, ARL6IP4, ARPC1B, ARPC2, ARPC3, ARPC4, ARPC5, ARPC5L, ASAH1, ATAD3A, ATAD3B, ATF1, ATF2, ATF7, ATP5F1A, ATP5F1B, ATP5F1C, ATP5MF, ATP5PO, ATXN10, AZGP1, AZU1, BAG2, BANF1, BCAS2, BCLAF1, BLM, BLMH, BRI3BP, BRIX1, BUD13, BUD31, C1QBP, C9orf78, CACTIN, CACYBP, CAD, CALM1, CALML5, CALR, CAND1, CAP1, CAPG, CAPZA1, CAPZB, CASP14, CAT, CBFA2T3, CBFB, CBLL1, CCAR2, CCDC12, CCNK, CCNL1, CCNL2, CCT2, CCT3, CCT4, CCT5, CCT6A, CCT7, CCT8, CDC40, CDC5L, CDK12, CDK6, CDSN, CEBPA, CEBPB, CEBPD, CEBPG, CFAP20, CFL1, CHCHD3, CHD1, CHLSN, CHTOP, CKAP5, CLASRP, CLK2, CLK3, CLTC, COPB1, CORO1A, COXFA4, CPSF4, CPT1A, CREB1, CREBBP, CRNKL1, CRYAB, CSE1L, CSTA, CTBP1, CTBP2, CTNNBL1, CTSD, CTSG, CUX1, CWC15, CWC22, CWC27, CXXC5, CYC1, DAP3, DCTN2, DDOST, DDX1, DDX17, DDX18, DDX21, DDX23, DDX24, DDX39B, DDX41, DDX5, DDX50, DDX55, DDX6, DHRS7B, DHX15, DHX16, DHX30, DHX8, DHX9, DIAPH1, DIMT1, DKC1, DLAT, DLST, DNAJA3, DNAJC13, DNAJC9, DNM1L, DNTTIP1, DOCK8, DPM1, DSC1, DSC3, DSG1, DSP, DYNC1H1, EBNA1BP2, ECM1, EEF1B2, EEF1E1, EEF1G, EEF2, EFTUD2, EIF3E, EIF3L, EIF4A1, EIF4A3, EIF6, ELAVL1, EMD, ENO1, EPRS1, ERH, ERLIN2, ESS2, ESYT1, ESYT2, EXOSC10, EXOSC7, EZR, FABP5, FASN, FAU, FBL, FEN1, FERMT3, FIP1L1, FLNA, FLNB, FLOT1, FLOT2, FMR1, FNBP4, FOSL2, FRG1, FUS, FXR1, FXR2, FYTTD1, GAPDH, GAR1, GATAD2B, GFI1, GGCT, GIT1, GIT2, GMFG, GPATCH8, GPKOW, GRN, GSDMA, GTPBP4, H1-10, H1-2, H1-5, H4C1, HACD3, HADHA, HADHB, HAT1, HAX1, HCFC1, HCLS1, HDAC1, HDAC2, HMGA1, HNRNPA0, HNRNPA2B1, HNRNPA3, HNRNPAB, HNRNPC, HNRNPD, HNRNPDL, HNRNPF, HNRNPH1, HNRNPH2, HNRNPK, HNRNPL, HNRNPM, HNRNPR, HNRNPU, HNRNPUL1, HNRNPUL2, HOXA10, HP1BP3, HSD17B11, HSP90AA1, HSP90AB1, HSP90B1, HSPA5, HSPA8, HSPA9, HSPB1, HSPD1, HSPE1, IDH2, IK, IKZF1, ILF2, ILF3, IMMT, IMPDH2, IPO4, IQGAP1, ISY1, ITGAL, ITPRID2, JUNB, JUND, JUP, KAT2A, KDM1A, KDM2B, KEAP1, KHDRBS1, KPLCE, KPNB1, LACTB, LCP1, LDB1, LEMD2, LGALS7, LIG3, LIN37, LMNA, LMNB1, LMNB2, LMO2, LONP1, LRCH4, LRPPRC, LRRC59, LSM2, LSM3, LTF, LUC7L2, LUC7L3, LYAR, LYL1, LYPLA1, LYZ, MACROH2A1, MAGOHB, MAGT1, MAP2K1, MAP2K2, MATR3, MBD2, MBD3, MBOAT7, MDH2, MECP2, MRPL38, MRPS10, MRPS11, MRPS15, MRPS17, MRPS18B, MRPS2, MRPS22, MRPS23, MRPS25, MRPS26, MRPS27, MRPS28, MRPS31, MRPS33, MRPS34, MRPS35, MRPS6, MRPS7, MRPS9, MRTO4, MT-CO2, MTA1, MTA2, MTDH, MTREX, MYADM, MYB, MYBBP1A, MYH9, MYL6, MYO18A, MYO1C, MYO1F, MYO1G, NAT10, NCBP1, NCBP2, NCBP3, NCOA5, NDUFA13, NELFA, NELFB, NELFCD, NELFE, NHP2, NKRF, NMNAT1, NOP10, NOP16, NOP2, NOP56, NOP58, NPM1, NUCLEOLIN, NUDC, NUP133, NUP155, NUP205, NUP35, NUP54, NUP62, NUP85, NUP88, NUP93, OXSR1, P4HA1, P4HB, PABPC1, PABPN1, PAK2, PARP1, PAXBP1, PBX3, PCBP1, PDCD6IP, PDIA3, PDIA6, PELP1, PES1, PFKL, PGAM5, PGK1, PHB1, PHB2, PHF5A, PHGDH, PHRF1, PIK3AP1, PIP, PKM, PKN1, PKP1, PKP3, PLEC, PLRG1, PML, PNKP, PNN, POLB, POLDIP3, POLRMT, PPHLN1, PPIA, PPIE, PPIG, PPIH, PPIL1, PPIL2, PPIL3, PPP1CA, PPP1CC, PPP1R9B, PPP2R1A, PPWD1, PRDX1, PRDX2, PRDX6, PRKDC, PRMT1, PRP4K, PRPF19, PRPF3, PRPF31, PRPF38A, PRPF38B, PRPF4, PRPF40A, PRPF6, PRPF8, PSMD3, PSMD5, PSME3, PTBP1, PTCD3, PTDSS1, PTPN6, PUF60, PUM3, PYCARD, PYCR2, QPCTL, RALY, RANGAP1, RBBP4, RBBP6, RBM12B, RBM14, RBM15, RBM17, RBM22, RBM25, RBM27, RBM28, RBM34, RBM39, RBM4B, RBM7, RBM8A, RBMX, RBMXL1, RCOR1, RCOR3, RFC1, RFC2, RFC3, RFC4, RFC5, RIOX1, RNF113A, RNH1, RNPS1, RPA1, RPA2, RPA3, RPF2, RPL10, RPL10A, RPL11, RPL12, RPL13, RPL13A, RPL14, RPL15, RPL17, RPL18, RPL18A, RPL19, RPL21, RPL22, RPL23, RPL23A, RPL24, RPL26, RPL27, RPL27A, RPL28, RPL29, RPL3, RPL30, RPL31, RPL32, RPL34, RPL35, RPL35A, RPL36, RPL36AL, RPL37A, RPL4, RPL5, RPL6, RPL7, RPL7A, RPL7L1, RPL8, RPL9, RPLP1, RPLP2, RPN1, RPN2, RPS10, RPS11, RPS12, RPS13, RPS14, RPS15, RPS15A, RPS16, RPS17, RPS18, RPS19, RPS2, RPS20, RPS21, RPS23, RPS24, RPS25, RPS27, RPS28, RPS3, RPS3A, RPS4X, RPS4Y1, RPS5, RPS6, RPS7, RPS8, RPS9, RPSA, RRBP1, RRP1, RRP12, RRP8, RRS1, RSL1D1, RTCB, RTRAF, RUNX1, RUNX2, RUVBL1, RUVBL2, S100A8, S100A9, SAFB, SAFB2, SAMHD1, SAMM50, SAP18, SAP30BP, SART1, SATB1, SATB2, SBSN, SDAD1, SDCBP, SDE2, SEC13, SEC61A1, SERBP1, SERPINA12, SERPINB12, SERPINB3, SF3A1, SF3A2, SF3A3, SF3B1, SF3B2, SF3B3, SF3B4, SF3B5, SF3B6, SFN, SFPQ, SFXN3, SKP1, SLC12A4, SLC25A1, SLC25A10, SLC25A11, SLC25A13, SLC25A22, SLC25A3, SLC25A5, SLTM, SLU7, SMU1, SNRNP200, SNRNP40, SNRNP70, SNRPA, SNRPA1, SNRPB2, SNRPD1, SNRPD2, SNRPD3, SNRPE, SNRPF, SNU13, SNW1, SNX2, SOD1, SON, SPI1, SPRR1B, SQOR, SRP14, SRP68, SRP72, SRP9, SRPK1, SRPK2, SRRM1, SRRM2, SRRT, SRSF1, SRSF10, SRSF2, SRSF3, SRSF4, SRSF5, SRSF6, SRSF7, SRSF8, SRSF9, SSBP1, SSBP2, SSBP3, SSR1, SSR3, SSR4, STEEP1, STXBP2, SUGP2, SUN2, SUPT7L, SURF4, SYNCRIP, TAF10, TAF12, TAF15, TAF4, TBC1D15, TBK1, TBKBP1, TBL2, TCF12, TCF3, TCOF1, TCP1, TECR, TFAM, TFCP2, TFIP11, TFRC, TGM1, TGM3, THAP11, THEM6, THOC1, THOC2, THOC3, THOC5, THOC6, THOC7, THRAP3, TIMM44, TIMM50, TLN1, TMCO1, TMED3, TMEM33, TMOD3, TMPO, TOMM22, TOP1, TOP2B, TPM3, TRA2A, TRA2B, TRAM1, TRAP1, TRIM21, TRIM27, TRIM28, TRMT10C, TRRAP, TUBA1B, TUBA4A, TUFM, TWNK, U2AF1, U2AF2, U2SURP, UBA1, UBE2M, UBE2N, UBP1, UMPS, USO1, USP39, UTP23, VARS1, VASP, VCL, VDAC2, VDAC3, VEZF1, VIM, VIRMA, VRK3, WBP11, WDR5, WTAP, XAB2, XPO1, XRCC1, XRCC5, XRCC6, XRN2, YARS1, YBX1, YKT6, YLPM1, YME1L1, YTHDC1, YWHAB, YWHAE, YWHAG, YWHAQ, YWHAZ, ZBTB7A, ZBTB7B, ZC3H13, ZC3H14, ZC3H18, ZCCHC3, ZCCHC8, ZEB2, ZNF326, ZNF362, ZNF384, ZNF830
